Paper: PMC3047302
Gene lists read by software from the paper's tables and supplementary files (Rummagene). Names were converted to human gene symbols, whatever the organism studied; row order is not kept.

Column: 1471-2164-12-111-S6.XLS-addtional_file_5-Additional_file_6_Primer_pairs_designed_for_genes_selected_for_validation_by_real_time_RT-PCR_and_SNP_detection
Caption: Green Real-time PCR Master Mix, 350-500 ng cDNA, 0.3 μM primers (see additional file **6**)  Additional file 6Primer pairs designed for genes selected for validation by real time RT-PCR and SNP detection  Click here for file
Genes (7): BMPR1B, CNN2, CTNNAL1, CTNNBIP1, GALP, ITM2A, WIF1

Column: 1471-2164-12-111-S3.XLS-addtional_table_3-Unnamed_19
Caption: 2 or ≤ 0.5 and the p ≤ 0.05 significance level as the criteria, 1**3**  Additional file 3Pig unique genes (row 4-15), unique genes with BLSATX identity but no annotation (row 16-98) and unique genes with no BLASTX identity (row 99-136) (p ≤ 0.05, FC ≥ 2 or ≤ 0.5). "FC", Fold change, gene expression level (normalized signal intensity) of Chinese Taihu sows compared to Large White sows, "≥2" represents up regulation, "≤0.5" represents down regulation. "p-value", significance level of differential expression for a particular gene by comparing their log 2 (normalized signal). "Gene name", top informative BLASTX hit  Click here for file
Genes (67): ABCA1, ACTN1, AFAP1L2, ARHGEF25, BAX, CASP8AP2, CCDC88A, CCN1, CD44, CD82, CKS2, CNP, CTNNBIP1, DDX39A, DESI2, DKK2, FAM13A, FAR2, FBN2, FGD4, FKBP14, FRYL, GALP, GNA14, GPC1, GPC6, GSTM3, HBA2, HUS1, KCMF1, KIT, LMNB1, LPIN1, MAPK8IP1, MAT2B, MCM6, MIMS2, MRPL33, MTSS1, MTUS2, NAA30, NEXN, NUDT15, ODF2L, P2RY1, PARP4, PER2, PFDN6, PICALM, PRORP, RAD18, RAPH1, RCN1, SIRAL2, SIVA1, SLC20A1, SLC4A4, SLC6A4, TACC1, TANC2, TCF12, TIAM2, TMEFF1, TMSB15A, WNT10B, YKT6, ZFP1

Column: 1471-2164-12-111-S4.XLS-2倍-Unnamed_5
Caption: Ninety-two DE transcripts were located to porcine reproduction QTL chromosomal regions (see additional file **4**)  Additional file 4Genes that distributed in the intervals of the known pig QTLs for reproduction traits. All the genes listed here are from 133 transcripts that are significantly up/down-regulated between Large White and Taihu sows. GenBank IDs represent annotated genes  Click here for file
Genes (45): AFAP1L2, BAX, CCN1, CD44, CD82, CNP, DDX39A, DKK2, FAM13A, FKBP14, FRYL, GPC1, GPC6, GSTM3, HBA2, ITM2A, KCMF1, KIT, LMNB1, MAPK8IP1, MIMS2, MTSS1, MTUS2, NEXN, ODF2L, P2RY1, PARP4, PER2, PFDN6, PICALM, PRORP, RAD18, RAPH1, RCN1, SLC20A1, SLC4A4, SLC6A4, TANC2, TCF12, TIAM2, TMEFF1, TMSB15A, WNT10B, YKT6, ZFP1
